Paper: PMC9585316
Gene lists read by software from the paper's tables and supplementary files (Rummagene). Names were converted to human gene symbols, whatever the organism studied; row order is not kept.

Column: DataSheet_1.xlsx-Supplementary_Table1-Gene_ID
Caption: used to obtain the 103 moonlighting genes for Homo sapiens, which are listed in **Supplementary Table 1**  Click here for additional data file
Genes (99): ABCB1 ACE2 ACO1 AIMP1 ALAD ALDOA APEX1 ARRB1 ARRB2 ATF2 ATF5 AUH B4GALT1 BRCA1 CALR CBFB CDT1 CFTR DHFR DPP4 EEF1A1 EEF2 EIF3A EIF3B EIF3D EIF3G ENO1 EPRS1 EPS15 ERCC3 FBP1 FGF1 FGF2 GAPDH GPHN GPX4 GSTM3 HADHB HMGB1 HSPD1 IL1A IPPK KANSL1 KANSL3 KARS1 LARS1 LATS1 LTA4H MAPK1 MCRS1 MDH2 MMP3 NUCLEOLIN NUDT16L1 ODF2 PARP1 PFKM PGK1 PICALM PKM PLCB1 PLOD3 PNN POU2F1 PRDX6 PRPF31 PTRH2 RPL10 RPL13A RPL23 RPL26 RPL5 RPS13 RPS14 RPS3 RPS7 S100A9 SDR16C5 SF3A2 SHMT1 SIRT1 SLC25A4 SLC25A5 SLC4A1 STX2 TARS1 TGM2 TMSB4X TPI1 TRMT10C TYMP TYMS VDAC2 WARS1 WDR5 WT1 XCL1 YAP1 YBX1

Column: DataSheet_1.xlsx-Supplementary_Table3-ICGs
Caption: used to obtain the 103 moonlighting genes for Homo sapiens, which are listed in **Supplementary Table 1**  Click here for additional data file
Genes (79): ADORA2A BTLA BTN2A1 BTN2A2 BTN3A1 BTNL3 BTNL9 CD160 CD209 CD226 CD27 CD274 CD276 CD28 CD40 CD40LG CD47 CD70 CD80 CD86 CD96 CEACAM1 CTLA4 HAVCR2 HLA-A HLA-B HLA-C HLA-DMA HLA-DMB HLA-DOA HLA-DOB HLA-DPA1 HLA-DPB1 HLA-DQA1 HLA-DQB1 HLA-DRA HLA-DRB1 HLA-DRB3 HLA-DRB4 HLA-DRB5 HLA-E HLA-F HLA-G ICOS ICOSLG IDO1 KIR2DL1 KIR2DL2 KIR2DL3 KIR2DL4 KIR2DL5A KIR2DL5B KIR2DS1 KIR2DS2 KIR2DS3 KIR2DS4 KIR2DS5 KIR3DL1 KIR3DL2 KIR3DL3 KIR3DS1 LAG3 LGALS9 PDCD1 PDCD1LG2 PVR SIRPA TDO2 TIGIT TNFRSF14 TNFRSF18 TNFRSF4 TNFRSF9 TNFSF14 TNFSF18 TNFSF4 TNFSF9 VSIR VTCN1

Column: DataSheet_1.xlsx-Supplementary_Table4-gene
Caption: used to obtain the 103 moonlighting genes for Homo sapiens, which are listed in **Supplementary Table 1**  Click here for additional data file
Genes (73): ACE2 ACO1 ALAD ALDOA APEX1 ARRB2 ATF2 ATF5 B4GALT1 BRCA1 CALR CBFB CDT1 CFTR DHFR DPP4 EEF1A1 EEF2 EIF3B EIF3G ERCC3 FBP1 FGF1 FGF2 GAPDH GPHN GSTM3 HMGB1 HSPD1 IL1A IPPK KANSL3 LARS1 LATS1 LTA4H MAPK1 MDH2 MMP3 NUDT16L1 ODF2 PFKM PGK1 PICALM PKM PLCB1 PLOD3 PNN POU2F1 PRDX6 PTRH2 RPL13A RPL23 RPL26 RPS13 RPS7 S100A9 SF3A2 SHMT1 SLC25A4 SLC4A1 STX2 TARS1 TMSB4X TPI1 TRMT10C TYMP TYMS VDAC2 WARS1 WDR5 WT1 YAP1 YBX1
